Gene lists read by software from the paper's tables and supplementary files (Rummagene). Names were converted to human gene symbols, whatever the organism studied; row order is not kept.

Genes (18): EPHA5 PCDHAC2 CATSPERD LUZP2 HNF4G ZNF354B RARG PCARE PROP1 HSD11B1L ADAMTS19 KRT79 HSD17B2 VIRMA DYNLRB2 DICER1 AAAS SERGEF
Column: genes-16-01335.nxml-Table_4-GenBank

Paper: PMC12652304
